Paper: PMC10087102 (part 2 of 8)
Gene lists read by software from the paper's tables and supplementary files (Rummagene). Names were converted to human gene symbols, whatever the organism studied; row order is not kept.

Column: LSA-2023-02054_TableS3.xlsx-shAgo2_p-adj_0_001_Up-gene_id
Genes (1577): TMEM200C, PTGFR, TC2N, ZNF160, WWC3, LMNTD1, DNAH17, SHC4, LRRC9, GRHL1, FAT3, PNMA2, NRP2, SAMD4A, PGBD4, SULT1C2, STEAP1, ANKRD29, MSRB3, SNAI1, SLC10A4, PCDHB2, BIK, ENTPD1, GLIS1, RNF175, DCST2, CAPN13, KRT8, OPN3, CNKSR2, CEBPA, RNF128, CLMP, OPCML, FTCDNL1, SH3GL2, CXCL16, CMKLR2, CARD6, FIGNL2, PLEKHN1, ZNF804A, C1R, GJB2, CREG1, TENM1, KLRD1, NABP1, MAP2, TRIM54, ZFP36, SFRP4, SLC8A1, NPPC, TRMT9B, ZNF610, ZNF501, OSMR, ABCD2, ZNF43, CCDC169-SOHLH2, GLDN, MYB, PAPLN, CCDC9B, DPYD, CHODL, ALOX5, NAALAD2, VCAN, ZNF808, FA2H, DUSP6, AGMO, AGRN, CCER2, TNFRSF11A, OVOL2, MET, VEPH1, WDR72, IFI16, CCDC7, KCNMB3, ZNF573, SPINK2, TMEM150C, BCAS1, SLCO3A1, EPM2AIP1, LGR6, EFNA5, ZNF471, FAAH2, ZFHX2, CSRP1, CACNA2D3, GLIS3, PATL2, BATF3, GPR173, ZNF790, RSAD2, ZNF230, PLPPR5, ZNF582, VEGFC, TBX4, H6PD, ANKRD31, MAT1A, SLC38A11, SLC1A1, ADGRV1, FRMD5, SSUH2, CYGB, TSSK6, SNCA, ZNF345, SFN, PLSCR2, TRIM15, CATSPERB, ANXA4, ADAMTS18, GLYATL1, ANKH, TRIM9, SGK1, RNF122, PKIB, PLPP2, CA12, KLHL32, NALCN, PMAIP1, SLC25A21, LRRC7, BIRC3, CAMK1D, TENT5B, ZNF567, ZNF382, PTPRG, NME5, TRHDE, WDR86, GHR, TMEM72, SIX3, PLBD1, PDIK1L, CDKL2, PRDM13, ELL2, SOX4, KCNJ2, ADGRG6, PCDHB13, SPOCK1, COL21A1, RASAL1, CDKN3, NELL2, NLRP1, IFIH1, PLXNA4, SNTB1, ATP8B1, TOX3, FBXO6, DGKB, ST8SIA4, ATG10, ANKRD34B, CNNM1, NECAB1, ZNF256, PHLDA3, C1QTNF1, NPAS3, ALOXE3, BRINP2, CELF2, GREM1, ATP12A, SCARA5, ATF3, CBARP, FER1L5, SPATA6L, JAM2, LTBP1, GOLT1A, ZNF347, ZNF224, GPA33, INHBA, SLC40A1, RGS7BP, CPM, MIF4GD, FRMPD1, CASP10, NR3C1, ZNF586, RUNX2, MELTF, CHSY3, HSPA2, THNSL2, RASGRF2, ARHGEF37, SCNN1D, IRX6, DEPP1, ROR1, ABCB4, ARHGEF35, RUNX3, SRGAP3, CLDN1, NKX2-8, DHRS13, DAPK2, PLCXD2, GALNT14, PPARGC1A, ZNF570, TSLIG3C, SYT1, ACBD4, ZNF416, RGS3, SLC2A12, ABI3BP, TTLL6, PTPRD, GRIP1, GRAMD2B, NCMAP, TCF4, COL4A3, PGR, MCC, ZFP28, GPRIN3, CYP4X1, MKX, TTC39A, FAM13C, PTPRK, NXPH2, LYPD5, MAML3, HGF, VAMP5, BCL11B, MGST1, TTC6, PEG10, SFXN3, TRPM3, ST6GALNAC3, MYO6, MARCHF10, EQTN, RGS6, ARAP3, ACAP3, KCNH1, MAPK13, SLC4A4, COL4A4, STEAP2, ANGPT1, ZNF578, ITGA1, CPNE4, TRPC4, GLYAT, CERKL, ZNF418, MCTP1, PRKCQ, SOWAHC, GAP43, RAB38, BMF, ZNF792, RASSF5, IRF5, GPR37, RFX6, KCNMA1, ASTN1, BMP2, CRYBG2, PRKN, PCDH15, LURAP1L, ABCA6, HFE, ZNF181, FAM221A, CYP3A5, SPRY4, DHRS3, TNXB, C19orf18, DACT1, PROCR, DSCAML1, UQCRFS1, ZNF682, POM121L2, NWD2, PLD1, S1PR1, HES7, EGR1, LSAMP, CD24, ELOVL7, ZNF226, SVIL, NOX4, CASP8, OCIAD2, CYP4Z1, IRF4, KCNK2, NKAIN2, GPC3, HS3ST1, CDH20, MME, EFHB, KIAA1217, ADAMTS8, KIF19, OR2J3, BLNK, ZNF383, ZNF793, DLGAP2, CDKN1A, ZNF354C, ANOS1, SCN1A, BMP3, ABCA10, NR2E3, HDAC9, DRAM1, ULBP1, FAM20A, ZNF566, B3GAT2, ST8SIA6, ARHGEF10L, KCNJ3, SYTL2, C3orf80, PALMD, ARFGEF3, ENTREP2, ATP2B3, RNF180, TUBG2, KCND2, C1QL4, JCAD, ZNF300, NFATC4, PTGER3, RBM47, PRRT3, IFNLR1, ZNF329, CCDC80, ZFP82, MYO3B, STC1, GRB7, PIGV, TSPAN8, NEFL, KIAA2012, MAP1LC3B2, GAGE10, ZNF559-ZNF177, TESMIN, ZC2HC1C, GRHL3, GALNT5, EPHA5, ZNF85, SAXO1, DMKN, SCN3A, CDH8, RCAN2, TXLNB, CNTNAP2, FEZF1, WNT4, SRRM5, MBP, SLCO2A1, OSTN, SLC24A3, TMEM8B, FRZB, SLC28A3, OR14J1, ACOT12, PCYOX1L, ISM2, PLA2G4A, TTN, ACADL, PPEF1, OTULINL, CAV1, AKAP19, PSG4, PRSS12, ZNF141, PDK4, PAQR9, ZC3H6, BTN3A1, USH1G, PROX1, EBF1, SAMD9, MAML2, COL4A6, PLEKHA7, SLC16A12, KCP, SEMA3A, OGFRL1, CTNNA3, PRELID2, GUCY2D, ZFP30, CCDC178, ZNF302, EFEMP1, PAQR5, MICOS10, ADAMTS19, ZNF30, VPS9D1, CFAP73, ITGA2, PRKCH, ZNF84, TCF21, BTN3A2, SLIT3, GALC, ADORA1, TSHR, RARB, TTC23L, STAT4, MLH3, GPR146, TM6SF1, MYORG, PLEKHF1, TES, TRIM46, TLR1, DNAH2, KCTD16, PADI2, ZNF565, TRPC6, ZNF320, MYO1D, SEMA3B, BTG2, CA2, RPGRIP1, EPDR1, KLHDC9, BTG4, LIFR, NEDD9, CDK18, CD163L1, SLCO4C1, PRICKLE2, L3MBTL4, IGDCC4, HHIP, GPR39, ZNF438, IFIT2, CALCR, ECHDC2, ATOH8, PLAAT1, CNTNAP3B, MAP7, CFAP299, PPP1R9A, DLC1, ZNF385B, ZNF829, SLC22A3, FGF13, CD36, RPS27L, GPNMB, PCED1B, KBTBD11, CFAP74, MYPN, ARAP2, MGMT, SAT1, PTGR1, ZNF260, ZFP14, SRGAP1, PRIMPOL, MLPH, SORBS2, TMEM229B, MPP7, IGFBPL1, ONECUT3, ANKK1, FGF9, ZNF233, CLSTN2, JADE2, TFCP2L1, ERBB3, PTPN20, OR2J2, NOS1, ZNF813, OCLN, EGFLAM, PARP14, LRRTM4, IMMP2L, SLFN12L, DCDC2, TSPAN12, KCNH3, KSR2, ANKRD24, MYLIP, RGS16, DNAH5, POU2AF1, PPP1R36, CDC42BPG, NTN4, HPGD, ALDH1A3, VSTM2B, TDRD12, ZNF235, ZNF671, ADGRL3, AFF2, CYP2S1, TTC34, DYNC1I1, RGPD6, MEST, PDE7B, ICA1, ZDHHC11B, RNF213, CDK6, NR3C2, ERAP2, CRYBG1, GLRX, SAMD13, ZNF718, ZNF667, MEI1, HMCN1, NEK8, EDAR, CD274, ZNF563, ZNF892, GSDMA, CFAP300, ESYT3, FAM178B, SPMIP2, CYP1A1, CARMIL1, SLC45A1, HEYL, FAXDC2, TSLP, TSPAN33, PPFIA2, ADAMTS16, CHRDL1, PKIA, SPAAR, CHD9NB, ESRP2, FBXO44, AFF3, PPP1R1A, TICAM1, ZNF14, PTCHD1, JAG1, SP7, ADM, ANO4, FAM171B, SNAP25, PPL, TWIST1, TRPV5, COL14A1, FAS, LRRC1, HACD4, LHX4, INAVA, FGL1, GALNTL6, BEX1, MTMR7, LGR5, CLUL1, SLC15A1, ABCA9, AGBL1, SYNM, IL12A, ZNF208, ST6GALNAC2, RIOX1, GAS2L3, PIK3R5, NT5M, ZNF274, ANXA9, BSPRY, APH1B, P2RX7, KLHL15, GAS2L2, FUT1, ABLIM3, MARVELD2, REEP2, ZNF221, FXYD5, ATP8B4, PDLIM3, HTR1D, DOC2B, SPINT2, HTR7, KLHL14, CIMIP5, ACSS3, ZNF510, PLCL1, ENC1, ST6GALNAC5, SLC14A2, LGI2, RNLS, ABCA8, PLEKHG2, ZNF45, BNC1, TENM3, ATP2C2, SACK1H, ZNF600, SLC27A2, FZD3, SMIM36, GREM2, RAB27B, SPTSSB, GDNF, IGFBP5, PRSS16, SRCIN1, ZNF493, RPSA2, INSC, HLA-DQB1, SLC66A3, DUSP4, MCTP2, PCK1, RFX3, THPO, ARHGEF5, DTNA, SYNPO2, OLFML2B, MAL2, GPR85, VWA2, ZNF225, HES2, CRABP1, TNFAIP2, GLI3, PTPRZ1, ZNF850, TRIAP1, CROCC, HLA-DOA, ZNF157, SQOR, CXCL2, PTPRB, MX1, ROR2, SP140L, RAX, SYT9, CCN3, PAM, SLC28A1, NPFFR2, CDH18, PHYH, PLEKHA6, RGS4, GRIA3, SNAP91, ACVRL1, PTPRR, ATP6V1C2, ANXA3, GPR19, SH2D3A, CNTNAP5, CCNI2, GAS2, FBXO17, NFAM1, DPP4, NYNRIN, SMIM3, BEST1, MCMDC2, STMND1, SELENBP1, THSD4, SCD5, ZNF724, BMPR1B, HTR6, TMEM132E, DMRT1, DCLK1, DCLK3, STYK1, FLT3, CGREF1, NR2E1, PDE5A, SELENOP, ZBTB20, ME3, DNAI3, H2AJ, TPPP, ERG, ACVR1C, MLKL, ZNF234, UNC5C, BARHL2, POU2AF3, ZKSCAN7, GPRC5A, PARP12, YBX2, IGFBP7, MAP2K5, SLFN11, MANSC4, SLFN12, ADAM12, OSBPL7, PDPN, RGS7, CCDC177, FMNL1, IQCM, ZNF254, ZNF730, RGS2, DPY19L2, AMPD3, HOXD1, LAMB1, H2BC8, CCDC110, CNTN1, GJB7, CDA, BAALC, LRRK1, RGS9, NTM, PPP1R14C, PDZRN4, STARD4, PROK2, TNFAIP8, MYD88, KCNA3, CNTNAP3, NANOS3, HAMP, MUC19, FAM111B, INSYN2B, PARD3B, CGNL1, KCNAB2, AP1S2, FGF12, LRRC8D, GRAMD2A, SEMA3D, P3H2, TNFRSF10D, NCALD, DLX4, ZNF569, SETBP1, GFRA2, CLVS2, CD247, C1orf115, COLEC10, OSR1, ACSM3, ERVMER34-1, RASSF9, KHDC1, ABCB1, SLC16A7, REELD1, ARSJ, RSPO2, GADL1, ZNF595, KIAA0040, ARHGAP24, CRIP3, ARHGEF16, SIM1, CLIC4, CYFIP2, DAND5, CSTL1, DLX6, SIDT1, EPB41L4A, NFIB, RHOU, TRIM7, ZNF385C, COL8A1, LYPD6, TBC1D1, CDNF, ACSBG1, NDST4, XKRX, DSCAM, ZNF780B, TMEM200B, ZNF404, AQP4, ZNF66, MRAP2, H4C12, CMBL, SCN9A, DNAJC5G, IL20RA, EPHA7, SPTB, CCT6B, CLIP3, PRDM8, MAN1C1, ALX1, ZNF420, CRYL1, BCHE, KRT19, BACH2, CREG2, SLC16A6, LBH, ZBTB16, CCN2, ZNF441, SLC2A3, ENPP3, MAGI2, PLAC1, ZNF491, LOC124906010, CALCB, TLX1, EDA2R, IP6K3, C1RL, ZNF540, C2CD4A, NPR1, IFIT1, HAND2, COL4A5, MLLT11, AOAH, ZNF283, MKRN3, MCF2L2, PROM2, CDHR3, PARM1, UBE2L6, NLRC5, CHMP4C, ZNF571, KIRREL3, ADRA1B, ZNF502, FRMPD4, MYH15, CLIC5, COL12A1, PCP4L1, GRM5, TMEM100, TRANK1, TSPAN19, ALOX12B, EPHA3, SHC3, SPTBN4, SEMA6B, FBLN7, NRCAM, WIPF3, MVP, PRLR, SEMA5B, CR2, STRC, ZNF284, GSTT2B, RDM1, PDE8B, LCN12, PLEKHG4B, SPAG6, NMNAT3, LCP1, RBMS3, TAFA2, ISG20, RNF152, LMCD1, RFTN2, IFI44L, LNX1, AZU1, CCDC33, SLC44A3, RIC3, SLC35F4, GMPR, ZNF470, ETV5, LIPG, ZNF525, ZNF549, TEX14, FBXO27, SERTAD1, SLC27A6, TRIB1, SHROOM4, GADD45G, DMRTA1, TLR3, DNAJC22, ZNF699, TMBIM1, DRC11, AHR, ZIK1, ESRP1, GLYATL2, MRO, ARMC12, LIMCH1, SCN2A, KLLN, EVA1C, VWDE, CABCOCO1, MFAP2, PAPSS2, SPRED2, TBXT, CADPS, C1QTNF2, TMEM154, DHRS2, RASGRP1, PAPPA, LMOD1, LAMA4, SLC6A12, TFPI, ZNF429, SLC30A10, C1orf87, INPP5D, CFAP53, GNG2, TJP3, RSPO3, CPA6, ABHD1, UPP2, BTBD16, LTBP2, HLA-DMB, AGTR1, BMP6, RCN3, H2AC8, CHRM5, CATSPERG, PARP8, NEDD4L, SUSD3, SEMA6D, ENPP6, PLP2, ANTXR2, ALDH1A2, FSTL4, EPHA6, ZNF529, SP110, CD200, NCOA7, DMD, GRM3, EPCAM, SYCP2L, ACE, SGPP2, SLC9A7, IGSF10, WNT16, CAMK2B, VAT1L, CPED1, COL28A1, CCBE1, CPNE7, DPYSL3, ARHGEF28, ARHGAP23, SERPINB1, ZNF461, ZCWPW1, VGLL3, APBA1, MB21D2, FAM131C, FRMPD2, ABHD8, ABLIM1, ZNF860, ZNF331, LOC105379199, GRB14, MAPK4, EBF2, KCNK1, MEF2C, NFATC2, CPE, XKR5, RASSF6, WNT7B, PCLO, PLXNA2, RIMS1, TGFA, CA8, LOC102724652, LHX9, STAT5A, RFFL, PIK3AP1, ITPR1, BTC, TRIM38, DDX60L, ST8SIA2, NRG4, ZNF20, STAC, B3GALT5, LRP1B, ZNF528, LAMP3, KLHL3, LSR, FILIP1, CA4, RANBP3L, ADRB2, NR5A2, BMP5, LRRIQ1, ZNF546, ITGA4, SCGB2B2, SNX31, PCDHB11, BTBD19, PCDH18, AARD, EYS, HMGCS1, PPM1H, PDGFRL, NOL4, PLA2G7, C6orf141, SNX19, LHX8, GUCY1A2, BOLL, IL22RA1, HBEGF, AQP6, GSAP, CDO1, SLC5A8, CCND1, PEAR1, CSRNP3, TLR5, MGAT4C, KIAA0319, KCNB2, STK32A, COL19A1, FKBP9, BCO1, FLRT3, FST, CD83, SGCG, SLC44A5, ZNF891, RETREG1, ZNF93, ZP3, ZNF527, FGF1, RNF144B, HS3ST5, KPNA7, ALPP, TMEM130, TMEM144, LRAT, KCNJ5, ZNF98, CLU, HLA-DPB1, P4HTM, SORCS1, CAST, KYNU, CR1L, TMTC2, RFTN1, PCDH11X, TBXAS1, STXBP6, RPH3AL, MBOAT1, VAMP8, PAX9, BASP1, CAMK1G, C1QL3, MTUS1, KLHL31, ANKRD6, STARD6, RAPGEF3, LYPD6B, SP5, CCDC68, PLK2, RCOR2, ZNF253, ARHGAP28, TRIO, STMN1, SLC16A14, TDRD5, LRFN3, ZNF883, QRFPR, LHFPL1, ACTA2, MPZL2, SNCAIP, EXD1, PIEZO2, ZNF814, TLE6, STX11, ZNF875, PRUNE2, OLFM2, MARVELD3, CTSZ, VWA5B1, ZNF483, PTCHD4, PLK3, GOLGA8N, SIRT5, RHBG, SSBP2, ELAVL4, RBP7, FOXA3, ACP3, MICB, CPT1C, PGAM2, PAK5, TTC9, CYS1, UGT8, SYNPO, CCDC192, SPHK1, ACOXL, NFKBIB, TEC, S100Z, HHAT, TRABD2A, GSTO2, CCDC3, FGF5, PPP2R2B, SYTL1, PGCKA1, PLEK2, ZNF711, LHFPL4, ETV4, NLGN1, TBC1D5, DRC5, RYR2, EGF, ARMCX2, SCML1, MAP4K1, MYO5B, TLCD1, PRRX2, PDE10A, MORN3, ZNF155, AVPR1B, RHOBTB1, RIMS2, CTTNBP2, MYOM2, CKMT2, SYT16, COCH, ZNF607, CYP1B1, MEOX2, CADPS2, PPP1R1C, SYT11, EDIL3, TMCC3, ENHO, NREP, GNG12, STK31, TRERF1, ZNF146, FANCF, SEMA3E, ADAMTS6, CCDC175, SMOC2, MYH7B, LRRTM3, PTGER2, CNGA1, CREM, AHNAK2, SIPA1L2, ZNF737, ETV1, RDH16, DRAXIN, FXYD6-FXYD2, MOXD1, SLFN13, TAC1, INPP4B, IL15, CACNB2, RERG, SVOPL, RAI2, LGALS8, BHLHA15, ZNF585B, ALDH1L1, THRB, DCHS2, CDIN1, NCKAP5, SGCE, CDCP1, GFAP, RYR1, STING1, GK, PDE4D, NPR2, GCNT2, TEKTIP1, CDK15, PHACTR1, IFI6, CCDC141, PTPRO, FCGRT, TRPV6, ENPP5, C1orf21, CALCRL, IKZF3, C6orf132, CXXC4, MOB3B, GPLD1, PRR16, CGA, GALNT3, EFCAB13, TBC1D8B, PSD3, SLC41A2, HS6ST3, KLHDC8A, ITGB8, LIF, C2CD2, KCNS3, MYO7A, CALHM5, OTOGL, LGALS3, WIF1, JAKMIP2, SOWAHB, FAM163A, SPINT1, RASGRP3, QPCT, RAD21L1, LIPH, MDFIC, FAT4, APCDD1, TPD52L1, SLC60A1, TENT5A, FLRT2, ASXL3, CAPS2, ZNF726, RASL10B, MYO10, SHROOM3, ZNF91, C10orf67, PLXDC1, GRID2, POU6F2, ZNF26, BTN2A2, NRP1, ABR, ALPK1, RBM24, TRIB2, PRKG1, MNS1, ADGRG2, SLC18A2, TXK, SOX5, CDH3, FAIM2, TP53TG5, DLG2, ZNF426, OTOF, C1GALT1C1L, CPQ, THBS1, GNG11, SLC4A9, CAPN8, NTMT2, CAMK4, SKAP1, MFSD6, B3GALT6, EPPK1, EDARADD, NAV3, SACK1B, HPSE2, RBP5, ZNF25, ABCA4, COL25A1, CBY2, MYOM1, TGM2, MYO1H, ZNF558, MAOA, FOXA1, PACSIN1, PTPN6, DDR1, CYP2C18, POLR2I, DUSP5, ZNF227, HSBP1L1, MAST4, ZMAT3, HOPX, ARMC3, FAM131B, FOXN4, GFRA1, TDRP, ETS1, HID1, CCDC149, ZNF681, ADCY7, WNT8B, LIN7A, ZNF880, AKAP6, ERBB4, CAV2, SCIN, PDE1A, KCNK6, PLEKHG1, ZNF550, MLH1, HMGCLL1, HMSD, IKZF2, ZNF776, TFAP2E, PDGFD, PAPPA2, TMEM74, TUBB8, HLA-DRB1, ELAPOR2, GEM, ENPP2, ZNF568, GPM6A, SH3RF3, TMEM178A, ZNF433, ANKS1B, ARHGAP33, GAREM2, PRKG2, RNF182, SYBU, PDE11A, HLA-DPA1, SIL1, ULK2, SMPDL3A, ENPEP, ECHDC3, FOSL1, JUP, FAM111A, PRSS23, MMP28, FMN1, TBCB, THSD7A, RHOV, NR4A2, KCNQ4, TMEM178B, DDX60, TRIM10, MYO15B, CHRD, ZNF583, RAI14, IQCN, GDF15, BTN3A3, SLC4A10, CACNB1, NIBAN1, FREM1, ZSCAN18, LGALS3BP, MEIOC, ARHGAP20, NPNT, SH3RF2

Column: LSA-2023-02054_TableS3.xlsx-shAgo2_p-adj_0_001_Up-gene_name
Genes (1581): CNTNAP2, PHACTR1, BTN2A2, PCED1B, KCNJ3, JAM2, AGMO, ZNF253, CYFIP2, MFAP2, PEG10, CRIP3, BEX1, RASAL1, FBXO17, KIAA1217, RPS27L, CCDC177, ZNF565, PROCR, JUP, CLDN1, RPGRIP1, IQCN, SLC66A3, PLEKHA7, CYS1, FREM1, KCNJ5, TNXB, PAM, CSTL1, PRSS16, NRP2, ZFP82, STEAP1, RASGRP3, KLHDC9, FER1L5, ZNF260, CPT1C, GRM3, NKAIN2, ETV5, WIF1, IL15, DRC5, RNF144B, ZNF491, TRPC4, PLEKHA6, PDE5A, ZNF329, ADGRG2, CBY2, SEMA5B, KIAA0319, FOXA1, NFATC4, GPR39, HACD4, PTPN20, PTGFR, STC1, TRPC6, CDA, RBP7, ZNF529, SMPDL3A, KSR2, TNFAIP2, ACOT12, ZFP14, NEFL, ARMC12, ZNF860, PLXNA4, TBC1D5, CNTN1, SLC25A21, RNF175, FGF13, AGBL1, PTGER2, HS6ST3, CDK15, ME3, DLC1, SYBU, GLYAT, CERKL, RBP5, FBXO6, MEIOC, ENHO, STMN1, ZNF84, GRIP1, ALDH1L1, PPARGC1A, HOXD1, SLIT3, OSMR, CADPS2, EDA2R, STARD6, NTM, MLH1, ZNF502, PLA2G4A, LTBP1, PARD3B, SLC8A1, RARB, NPR1, NLRC5, EXD1, CHRD, GALNT5, ZNF570, ATOH8, HS3ST1, PDE8B, FLRT2, PLCXD2, TSSK6, SIPA1L2, PGAM2, GPC3, ZNF718, AKAP6, OR14J1, TTC9, ZNF808, SH3GL2, STYK1, ARHGAP23, ZNF573, MCTP1, CD247, STAC, GLRX, ZNF91, FRMPD2, ZNF331, PAPLN, CATSPERG, SRRM5, ZSCAN18, CREG2, SCML1, GRAMD2B, ZNF540, BTBD19, PTPRR, PPP1R36, PADI2, TBC1D8B, IFNLR1, EPHA3, PALMD, ZNF433, TTC6, NR2E1, NECAB1, GRM5, ZNF724, CACNB1, HLA-DQB1, CARMIL1, IRX6, ANO4, ANKS1B, PAK5, CDHR3, ZNF568, IL20RA, SLC6A12, PLEKHG2, TRMT9B, ZNF780B, NFIB, CSRNP3, MAML2, ZMAT3, TRIB1, RIMS2, SLC27A6, SEMA3D, ZNF501, RYR2, LHFPL1, PRSS12, TMEM144, APBA1, TMEM178B, PMAIP1, MYH7B, PLAC1, ZNF875, SOWAHB, CHD9NB, ZNF146, SORBS2, LGALS3BP, THSD7A, MYO1H, GSTT2B, CRYBG1, C1orf115, PLEKHG1, TRIO, SGCG, MAL2, ABHD1, TRPM3, PAPSS2, LRP1B, ZNF320, NKX2-8, ZNF404, BTBD16, ZBTB20, ZFHX2, ZNF254, NOX5, NWD2, GAP43, HFE, ERBB4, DCDC2, SLC44A5, KRT8, ZNF25, ANKK1, EPHA5, PAPPA, PKIA, GAGE10, MAP2K5, TRIAP1, RASSF5, PEAR1, PLEK2, CDH20, IP6K3, LHFPL4, CAV2, ZNF829, MSRB3, ARHGAP24, TMEM74, PCDH18, GOLGA8N, GPA33, SNX19, ZNF157, C1orf21, STARD4, CDK18, GALNT3, RERG, CYGB, FAM171B, ITPR1, DYNC1I1, KHDC1, HBEGF, FMN1, SAMD9, GSTO2, SLFN12L, EDARADD, CGA, FLRT3, AMPD3, CHMP4C, GPM6A, PARP14, LRRK1, LURAP1L, CYP1A1, DNAI3, ADAMTS6, HYDIN, SLC2A3, GNG2, DLX4, C3orf80, RNF122, DNAH2, SOWAHC, SLC41A2, SLC16A14, TEKTIP1, OTOGL, FGF1, CCDC178, VSTM2B, SP110, MAST4, CATSPERB, PRRX2, PRICKLE2, GLIS3, COL8A1, TRABD2A, CRYL1, ACADL, ZNF813, PTGER3, CRABP1, SFRP4, MYO15B, ZNF235, GRHL3, KCNMB3, ZCWPW1, FCGRT, PDLIM3, ALOX12B, ARMC3, OPCML, ARHGEF16, GRHL1, PPEF1, ARMCX2, KCNH3, SLC35F4, ZNF438, ABCA9, EVA1C, PSD3, TRERF1, NXPH2, PRKG2, ALDH1A2, KLHDC8A, MYB, RASGRP1, RAI14, MYORG, ABLIM1, IKZF3, APH1B, COL4A4, MBOAT1, ZNF583, CNTNAP3, PRIMPOL, SPTSSB, GPR85, ZNF14, C1RL, GEM, GDF15, GREM1, SLC16A6, MAP4K1, TRIM54, SPMIP2, GHR, GRIA3, TEX14, OSBPL7, EPHA6, ADAMTS19, HTR1D, ZNF493, KIAA2012, ST6GALNAC5, B3GAT2, FAM20A, CR2, LAMA4, TMEM72, TJP3, IFIT2, STXBP6, CDNF, IRF5, IGFBPL1, CCDC169-SOHLH2, CRYBG2, LIMCH1, LMOD1, RAPGEF3, ACVRL1, ANXA3, ELAPOR2, NAALAD2, SLC14A2, EPDR1, CALCR, CLIC4, ENPP2, NME5, ZC3H6, ASXL3, PDK4, PDZRN4, PRDM13, NRP1, SHC4, POM121L2, TPD52L1, LRRC7, FANCF, ARHGEF10L, MTUS1, CR1L, CPED1, TLR5, SYT1, THBS1, ACSS3, ST6GALNAC2, RHBG, GNG11, PRKN, ZNF141, NALCN, TMEM8B, TBXAS1, COL14A1, TNFAIP8, CPNE4, UQCRFS1, KIRREL3, SYCP2L, DEPP1, PRLR, RHOV, BIRC3, CDKN3, OCLN, ZNF891, ERBB3, ABCA6, SSBP2, ATP8B1, GADD45G, FMNL1, TMTC2, PDGFRL, ARAP2, DACT1, ZNF607, CDIN1, KLHL32, FA2H, SYTL1, PIGV, TSPAN8, LMCD1, ITGA1, ZNF483, FGF5, NTMT2, ERVMER34-1, TMEM150C, XKRX, ENTPD1, ANXA4, IGDCC4, SAMD4A, VWDE, PRR16, IFIT1, SLC44A3, RPH3AL, SPINT2, PACSIN1, ASTN1, SLC18A2, ZNF549, HES2, PCK1, STING1, LRRC9, MPP7, VEPH1, MAN1C1, OLFM2, B3GALT5, LRRC8D, FLT3, CELF2, SNX31, ZNF726, CDCP1, CDH18, MYO6, CPNE7, ZNF850, POLR2I, KIF19, NR3C1, CD200, KRT19, CACNA2D3, SGPP2, IL12A, COLEC10, TMEM132E, TDRP, PHLDA3, UPP2, SNCA, ESRP2, PPFIA2, IFIH1, TRIM38, HGF, SLC28A3, CAMK4, NPPC, OCIAD2, SAMD13, GPNMB, MARVELD2, KCNS3, ZNF528, NT5M, PRELID2, PLPP2, SCN3A, TM6SF1, PRSS23, RNF152, TRPV5, BTN3A3, GAS2L2, HMGCLL1, JAKMIP2, CCN3, SCIN, SKAP1, TSLIG3C, C1GALT1C1L, ATP2C2, SORCS1, ADAMTS18, SPINT1, ABCA4, SUSD3, FEZF1, IL22RA1, CDKN1A, ZNF155, NEDD9, ACSBG1, TSPAN19, THPO, KCNK6, PLSCR2, RPSA2, SOX4, PTPRO, SYNPO, SELENBP1, RIOX1, NIBAN1, ZNF571, TENT5B, NTN4, ZNF699, ZNF610, BTN3A1, BMPR1B, PDE4D, ZNF471, H2AJ, NREP, C2CD4A, ZNF711, ZNF595, WWC3, MYPN, SRGAP3, VPS9D1, LHX8, ZNF354C, GRB14, VWA5B1, TTC34, MGMT, MGST1, PRKG1, CD163L1, COL25A1, ZNF681, HID1, LTBP2, AQP6, CCDC80, BATF3, SP7, TTC39A, MEF2C, FRMPD1, TGM2, SLC30A10, ANTXR2, ALX1, SPOCK1, MYD88, ANKRD6, MCC, PLEKHG4B, SLC60A1, PCDH11X, PCDHB2, LAMB1, SLC28A1, KLLN, ZNF569, REELD1, AZU1, SH3RF2, TENM3, ZNF234, ZDHHC11B, ADAM12, GSDMA, CYP3A5, RFX3, CAMK1D, RYR1, TCF21, TC2N, ZNF525, RIMS1, SLC10A4, SCN2A, SERPINB1, CD274, IFI6, NYNRIN, CPA6, COL28A1, ZNF226, KIAA0040, MORN3, ACE, RCOR2, CALHM5, PGBD4, ARHGAP20, DCST2, DNAJC22, BMP5, BRINP2, COCH, CNNM1, SULT1C2, NLGN1, FAM111B, STRC, TWIST1, C1QTNF1, ALOX5, CREG1, SCN9A, LCP1, TBC1D1, PCDH15, ZNF274, FILIP1, ZNF880, RAD21L1, GOLT1A, SLC45A1, RASL10B, VCAN, TRIM7, SFN, DCLK3, RNF180, TFPI, TTC23L, PGR, CASP8, HHIP, SH3RF3, MEST, ANKRD31, GUCY1A2, ITGA4, FIGNL2, ECHDC3, TMEM200C, CALCB, ESRP1, H6PD, CCNI2, DLG2, SHC3, KCNK1, ZNF527, EPHA7, DSCAM, CDC42BPG, MAPK13, WNT4, ZNF416, SLC15A1, GALNT14, PRDM8, RUNX2, PRUNE2, MAGI2, TES, BTC, RCN3, VGLL3, IMMP2L, SPRED2, ST8SIA6, PLEKHN1, NANOS3, ELL2, RAB38, ZNF671, FXYD5, ZC2HC1C, NCMAP, ZNF682, CAST, RANBP3L, DDR1, PLD1, TMEM178A, NAV3, CAPS2, CTNNA3, GLI3, TRIB2, ZNF43, ZNF737, EDIL3, COL4A6, GRID2, TMBIM1, SYTL2, ZNF256, COL4A3, MNS1, SLFN13, ETV4, ZNF792, MTMR7, CYP1B1, ZNF470-DT, SLFN12, YBX2, RFTN2, TRANK1, GREM2, MYOM2, ZKSCAN7, ARAP3, CCER2, ROR2, RGS7, KLRD1, CEBPA, HSPA2, TMEM130, RFFL, EPCAM, DGKB, SLFN11, ZNF578, TSPAN33, TTN, ZNF20, LRRTM4, SIL1, CXCL16, LIPG, PAX9, THRB, GRAMD2A, ZNF883, CDK6, FAM111A, OR2J2, ATF3, ARFGEF3, MVP, PRKCQ, SLC16A7, ABR, INSYN2B, AP1S2, PIK3AP1, SEMA3E, TSPAN12, CABCOCO1, UNC5C, PAQR5, MB21D2, ANKRD29, PLXDC1, SSUH2, PLP2, CCDC175, RDH16, AGTR1, SLC27A2, XKR5, DSCAML1, ACOXL, ZNF461, PLBD1, TCF4, WIPF3, TENM1, MAOA, SCD5, CNTNAP5, LCN12, CYP4X1, LHX4, PTPRZ1, ETV1, IFI16, COL4A5, ALPK1, CCDC9B, NEDD4L, MME, INHBA, ACTA2, CYP2C18, PTCHD1, GFRA2, HLA-DPB1, OSR1, ADCY7, P2RX7, SYNPO2, ARSJ, NOX4, MT-CO1, CADPS, PLPPR5, MLKL, FBXO44, RAI2, MYO3B, CDO1, ZNF426, VEGFC, LBH, TTLL6, RGS3, SNAP91, TLR3, SMIM3, ATG10, SPAG6, CA4, H2BC8, CCND1, CREM, TRIM9, CAMK2B, DUSP6, ACVR1C, MYO10, TRPV6, MYO5B, CLSTN2, MAP7, PCLO, TBXT, KLHL3, DNAJC5G, ITGA2, MYO7A, ZNF441, PARP12, DPY19L2, ZNF233, ZNF283, KCNMA1, C6orf132, LSR, ZNF559-ZNF177, SCNN1D, SCN1A, MLLT11, HMCN1, ZNF30, SYT11, HLA-DOA, MYOM1, LNX1, GDNF, SYT16, SLC40A1, HLA-DPA1, ICA1, RGS4, ADRA1B, FOXN4, CHRM5, C1QTNF2, NMNAT3, RASSF6, BTG4, CTTNBP2, CPM, SLCO2A1, RNF213, DRAXIN, MEI1, ZNF98, ERG, ZNF383, SHROOM3, CCDC33, SGCE, PDPN, SLCO3A1, HHAT, TDRD12, GLIS1, RASGRF2, C1orf87, THNSL2, ZNF793, MDFIC, SLC4A4, FOXA3, AOAH, POU6F2, ENC1, PPM1H, BIK, LIFR, VWA2, ST8SIA2, DOC2B, CFAP300, SMIM36, ZBTB16, CYP2S1, NRCAM, LIN7A, RHOBTB1, CHRDL1, EPB41L4A, ANKRD24, PDE11A, C2CD2, PDE1A, SIX3, NEK8, ANKH, CMKLR2, CCDC110, HLA-DRB1, ST6GALNAC3, SFXN3, RFTN1, OGFRL1, RGS2, NCKAP5, ENPEP, S100Z, EFHB, TMEM200B, PNMA2, IFI44L, SAT1, RNF182, PCP4L1, GPRC5A, ABI3BP, FOSL1, L3MBTL4, SQOR, LIF, CHODL, BCO1, GALC, CCDC192, GFRA1, MAP1LC3B2, CFAP53, CGREF1, SCARA5, CD24, BEST1, CLUL1, HES7, TRIM15, WDR86, CTSZ, NRG4, ECHDC2, ZNF224, ST8SIA4, PPP2R2B, ALOXE3, OLFML2B, TMEM154, NCALD, MOXD1, ABCB4, SLC9A7, BCAS1, ZNF582, NR2E3, CFAP299, CALCRL, RBM24, TFCP2L1, ZNF227, MAML3, LMNTD1, ZNF814, AHNAK2, OPN3, MCTP2, ULK2, LYPD6B, DDX60, SACK1B, NR5A2, RDM1, TOX3, SVOPL, SERTAD1, ZNF300, TLCD1, CNGA1, FBXO27, BCHE, PTPRK, NELL2, ZNF558, KLHL31, ACP3, RHOU, OSTN, ARHGAP28, ZNF160, QPCT, PROX1, BARHL2, CCBE1, ACBD4, NOL4, FAT4, CDKL2, ZNF85, TAC1, FAXDC2, BASP1, SLC1A1, EPM2AIP1, PROM2, CFAP74, ZNF567, MICOS10, NPR2, PSG4, PCDHB13, FAS, HSBP1L1, LGALS3, ENPP6, LAMP3, DMRTA1, BOLL, SVIL, CAPN8, FAM131B, HS3ST5, BHLHA15, KYNU, TLX1, ZNF730, WNT7B, ATP12A, BNC1, EQTN, ULBP1, SLC38A11, LRRIQ1, DMKN, TESMIN, DMD, SH2D3A, ALPP, ADGRV1, ZNF26, CDH8, IGFBP7, PTPRG, PLCL1, STK32A, ADRB2, LIPH, KCP, FAM163A, BMP3, MMP28, MBP, CIMIP5, MARVELD3, S1PR1, CYP4Z1, STK31, HPGD, PDE10A, HLA-DMB, ZNF550, MKX, FKBP9, SAXO1, SRGAP1, PDE7B, EBF1, PLK3, MYLIP, AHR, NLRP1, IRF4, CLIP3, SPTB, APCDD1, CXXC4, PCDHB11, TLR1, CXCL2, CCDC7, ZNF804A, ABCD2, HTR7, MET, AQP4, PPP1R1C, SNCAIP, CAPN13, CLMP, ZNF382, CAMK1G, FTCDNL1, LRFN3, LGI2, EYS, RGS9, MIF4GD, GPRIN3, MRAP2, HPSE2, HAMP, TRHDE, MCF2L2, ZNF667, SP5, INAVA, INPP4B, PIK3R5, OTULINL, CAV1, ZFP30, FAAH2, ADAMTS16, ZFP28, LGR6, TP53TG5, TMEM100, GPR37, USH1G, DLX6, AFF3, GLYATL1, ZNF546, ITGB8, SPHK1, ISM2, TGFA, SMOC2, IGSF10, LGALS8, TBX4, SOX5, GJB7, CCT6B, BCL11B, TSLP, TDRD5, DMRT1, LOC102724652, EGR1, SRCIN1, ZNF230, ZNF776, ONECUT3, JCAD, NDST4, LHX9, PTPN6, CNKSR2, CCDC68, COL21A1, EGFLAM, ALDH1A3, ESYT3, FAIM2, CGNL1, JADE2, AFF2, CNTNAP3B, GALNTL6, CMBL, INSC, MAP2, SLC5A8, HDAC9, AKAP19, HTR6, GRB7, RASSF9, GK, PTCHD4, KCNH1, SLCO4C1, FGF9, FUT1, KCNJ2, GCNT2, ELOVL7, ZNF93, ANKRD34B, VAT1L, H4C12, EFNA5, ABCB1, PPP1R1A, ROR1, ADGRG6, STX11, AGRN, KCNB2, PROK2, PCYOX1L, CD83, TPPP, ISG20, THSD4, ABCA10, PPP1R9A, JAG1, SPATA6L, ARHGAP33, SHROOM4, ABLIM3, OTOF, COL12A1, FSTL4, UGT8, DPYSL3, DTNA, ADORA1, PLK2, C1QL4, C1QL3, MAT1A, LRAT, RGS6, SEMA6D, RGS7BP, RBMS3, STMND1, EDAR, PAPPA2, DCHS2, KBTBD11, HOPX, SEMA3A, KCNA3, NPAS3, SPRY4, P3H2, NR4A2, MYH15, ACSM3, MPZL2, CARD6, SCGB2B2, P4HTM, EBF2, TENT5A, PGCKA1, SETBP1, SIM1, SLC2A12, PLXNA2, DHRS3, RNLS, ZNF45, TEC, SNAI1, TMEM229B, SEMA6B, PPL, SP140L, BTG2, CKMT2, SNAP25, RCAN2, LYPD6, ENPP3, DCLK1, RBM47, ARHGEF28, SYT9, MRO, TNFRSF11A, FAT3, RETREG1, PARM1, ZP3, RIC3, LGR5, NABP1, PLA2G7, ZFP36, DAPK2, TXLNB, FBLN7, SLC22A3, MLH3, MAPK4, INPP5D, LYPD5, SLC4A9, CDH3, NFKBIB, NPFFR2, LRRC1, GUCY2D, GPLD1, DPYD, PHYH, CLVS2, AARD, ZNF221, TLE6, DHRS2, ZNF420, ZNF892, C1R, ZNF600, EFEMP1, ATP2B3, EPPK1, GLYATL2, COL19A1, CACNB2, ACAP3, RGPD6, DDX60L, BLNK, CCDC3, ERAP2, PTGR1, DUSP5, ATP6V1C2, CROCC, LOC105379199, BSPRY, SPTBN4, GAS2L3, ANGPT1, ZNF345, MLPH, TMCC3, BMP6, SPINK2, ANOS1, GPR173, UBE2L6, ZIK1, CLIC5, CBARP, ZNF385B, GPR146, CHSY3, ZNF566, DAND5, FAM13C, SGK1, GAREM2, SYNM, ARHGEF5, PRRT3, TICAM1, MELTF, SLC16A12, C6orf141, CCDC149, B3GALT6, MANSC4, PARP8, POU2AF3, TFAP2E, STAT5A, GSAP, ADM, KCTD16, WNT8B, ATP8B4, FAM178B, POU2AF1, PKIB, DNAH5, ZNF385C, REEP2, PTPRD, NCOA7, TUBB8, SIRT5, BTN3A2, RAB27B, MGAT4C, PLAAT1, ETS1, FRZB, ADAMTS8, ZNF470, HAND2, MKRN3, DHRS13, TSHR, ZNF347, ARHGEF35, FST, ZNF302, KLHL15, ZNF208, TNFRSF10D, TRIM46, CA12, HEYL, ZNF66, LRRTM3, BMP2, OVOL2, TXK, NPNT, CFAP73, CSRP1, GADL1, VAMP5, RUNX3, BACH2, ANXA9, FXYD6-FXYD2, STAT4, IGFBP5, CCDC141, PATL2, NOS1, GAS2, KCNQ4, QRFPR, ZNF225, PTPRB, DLGAP2, H2AC8, SLC4A10, WNT16, FAM221A, TRIM10, CLU, SACK1H, ZNF181, RGS16, ENTREP2, KLHL14, NFAM1, MFSD6, EFCAB13, C10orf67, VAMP8, RNF128, FRMPD4, BAALC, CD36, MICB, MARCHF10, PDGFD, CA8, BMF, ZNF284, HMGCS1, FAM131C, HMSD, PPP1R14C, KCNAB2, NR3C2, CCN2, ZNF418, PLEKHF1, TBCB, GMPR, STEAP2, IQCM, ABCA8, DUSP4, GFAP, OR2J3, C19orf18, SELENOP, DNAH17, CPQ, SIDT1, RSPO3, SNTB1, ARHGEF37, PRKCH, GLDN, RSPO2, FRMD5, SPAAR, MEOX2, LSAMP, DPP4, DRC11, NFATC2, FZD3, SEMA3B, RFX6, ZNF585B, GNG12, MCMDC2, EGF, RAX, TAFA2, TUBG2, CPE, CASP10, KPNA7, GPR19, ZNF586, SLC24A3, AVPR1B, ZNF563, ENPP5, ZNF429, KCND2, PIEZO2, MYO1D, ELAVL4, RSAD2, MOB3B, MX1, CYP2B6, MUC19, ADGRL3, FGL1, IKZF2, CA2, FGF12, PDIK1L, KCNK2, WDR72, DRAM1, GJB2, ZNF790, ABHD8, ZNF510, PAQR9
